Paper: PMC7647984 (part 3 of 6)
Gene lists read by software from the paper's tables and supplementary files (Rummagene). Names were converted to human gene symbols, whatever the organism studied; row order is not kept.

Column: 13238_2020_740_MOESM3_ESM.xlsx-Lung-Gene_Symbol
Caption: Supplementary material 3 (XLSX 1701 kb)
Genes (632): SFTPB PCP4 SLC1A7 LGI3 PLA2G4F MEIS3 TFPI2 PAX6 PROCA1 LRRN2 KRT4 TMEM61 MARK1 TUSC3 PIANP ERICH2 DKK4 SFTPD NCCRP1 PAGE1 RSPH14 HTR1E CDK2AP1 MMP17 FOLR1 CAVIN3 CDH15 CA13 CFAP141 ZNF57 CXCL14 RFLNA FOXO6 PTGER1 TP63 RFX4 INSC MEI1 RALYL DEGS2 PEBP4 CACNG4 TLE6 NME9 FAM3D BMP3 TF SLC12A3 C1orf226 DNAAF19 PCSK1N SLC13A2 SLCO1C1 PALM3 PLA2G1B CD1E DUSP15 WNT5B ABCB9 TMPRSS12 LRRC26 CDH16 OVGP1 DLK2 EPHA5 ASZ1 CCDC190 NTF4 PC HES1 PDGFRL MUC1 PLEK2 CFAP95 SMIM22 CNN1 ACOT6 CLNK SCNN1D MOGAT1 TMEM213 TMEM178A SLC16A11 KCNA2 TACR2 CIMIP1 SDC4 PGCKA1 ADAMTS7 LAMC3 VWA2 IGSF21 AADAT NELL2 CER1 ACTRT3 SORCS1 PLAC9 SERTM1 TAGLN VEPH1 COL1A1 LMX1B GAS2L2 MSMB OSR2 PCSK9 AARD MESP1 SLC2A4 CES1 UBE2L5 SMKR1 TRPC3 OSBPL6 CERS4 DSG3 FBN3 MYMK TSPAN8 HPN ZNF750 NPC2 PIPOX SYT5 RAB38 CYP26A1 KBTBD13 NMS LRP3 CLC GPC1 BGN KLK4 PCSK5 COX4I2 ANGPT4 ZNF556 NAPSA MRC2 SLC27A3 CIMIP2C TWIST1 STX19 LILRA4 STMN4 IGFALS MYL9 SPATA3 TAC1 RGS20 GPR3 IGFBP7 P3H4 IL17B RFX2 GSTA4 TCF15 KCNK3 ADAMTS9 SLC34A2 SLC30A3 NR0B2 DAPL1 PLIN5 MPP7 SLC4A3 PPP1R14C EPHX1 CALHM4 FNDC1 BSPRY IFI27L1 CYP26B1 ACTG2 SULT4A1 STARD10 PARM1 RPRML PRKCQ TEX29 C11orf52 ANO2 ARMC3 OGDHL PKP1 ESM1 AGTR1 FAM162B GRIN2A EVA1B CCK ASIP EYA1 DLK1 PRKAG3 FEZ1 CLEC11A GAL3ST1 BRINP1 SCNN1B CYP1A1 PERM1 KISS1R C1QTNF5 KCNA10 FST COL9A1 FOXA3 LPCAT1 TST OXT GPHA2 ELF3 RBP7 WTIP OCA2 CAMK2N2 STOX1 BPIFB3 C6orf118 WDR49 ASB9 RAC3 AS3MT TGFBR3L RASL10B TFF3 MUC20 TMT1B NR2E3 C1QL1 CDH3 MAEL OLFML3 SEC14L4 DIO1 CPXM1 VWC2 N4BP3 GPX8 MAPK11 ADAMTS17 PTK6 SLC7A13 LRG1 LMO3 FAIM2 LPO COL3A1 CKB SLC10A4 ISL1 CD248 RBP1 PENK FETUB SPMIP11 PRRX2 OTOGL HGD LRRC8E CACNG7 EPS8L1 TLDC2 PPP1R27 FAM187A GGT6 WFDC1 FOXA2 CRYAB PDGFA CST6 MYOT ROPN1L IRX5 NPTX1 CLDN2 EPN3 PTGDS LOXL2 NTS C1QTNF6 FREM3 KLK10 CAPN6 GAREM1 CT83 FGF18 HR PDZRN4 APOD STOML3 NICOL1 DTX4 DDC SST LZTS1 VAX2 PLP1 AGBL4 NUDT8 TMEM179 SV2B CNTNAP2 COLEC11 OAZ3 PIP5K1B ADRA1D CCNI2 NIM1K LGI1 C20orf204 INSYN1 TNN FOXJ1 TBX22 PACSIN1 ZNF536 MYBPC1 CACNA1H PSKH2 COL1A2 ATP6V0A4 EFNA2 FGFR2 AGER FIBCD1 ACTA2 GNAT3 KCNJ15 SMPDL3B BHMT2 UGT1A8 MAP6 SIX2 NREP VIL1 SERPINB5 ACTC1 FNDC5 BTBD16 TERB2 GSTA3 EPCAM SLC4A5 ISOC2 MYOM2 HBEGF GSTM1 WFDC2 SHC4 KCNJ16 MFAP5 DACH2 DHRS2 CD164L2 S100B CYGB SULT2B1 SMPX FBP2 EMILIN3 CYP11A1 TMEM255B PALD1 RBFOX3 PRDX2 COL8A1 CCDC81 ATP6V1B1 ERICH5 GDF5 IQCH KCNIP1 ADAMTSL1 INKA1 GAL3ST2 CFAP20DC S100A14 RAB25 CSF2 MISP MSX2 CEP15 HCN4 PPP1R1A AMBN GCAT C5 KLRG2 CRABP2 EPHB3 MRO PPP1R3C TPD52L1 SH3GL3 C1orf141 COXFA4L2 LRRN1 CNKSR2 NT5M PRR32 GLOD5 DCDC2 VLDLR C11orf97 GDF10 CAPSL TMEM132D CIB3 IGFBP2 CRABP1 CDS1 TRPM5 IRX3 SPESP1 HNF1B SLC22A31 HSD11B2 MFAP2 WNT7B DNAJC22 TMEM116 TUBB3 HSPB3 MMP15 TMEM238 GOLT1A KRT17 KCNH2 LRFN2 EYA2 GREB1 NWD2 MAP1LC3A B4GALNT4 SELENBP1 IRX6 C1QTNF2 MORN5 CYP2C18 FJX1 PAPPA2 PPP2R3B TMEM163 THY1 PROM1 PRSS55 HS3ST5 POU2AF3 GJC3 TBXA2R AGR2 EPO AGMAT RDH12 IL34 VASH1 SPP2 POSTN PRSS8 ALKAL1 ABCC6 STRA6 EVC2 WNT16 FOXN1 MASP1 BAMBI SLC6A12 FHL2 MSI1 PGPEP1L SHISA2 MPPED1 CCL21 PPFIA2 FBLL1 AGTR2 STK32A PPARGC1A SFTA2 KRT74 DRC5 SLC6A2 SACK1D OTX1 TNC NID2 IGIP ARC CCDC83 TACR3 NTN4 MT-ND5 SERPINB13 ANO4 EFEMP1 MT-ND6 CERKL PPP1R14A GPR153 MFSD2A GNAO1 ZG16 SFRP4 ISM1 GFAP GJB4 BBOX1 PPIC LRRC4B PDZK1IP1 SULT1E1 SLAIN1 DMRTB1 YBX2 SFTPC CERCAM SCNN1G TMPRSS5 B4GALT6 C16orf89 TSPAN7 CFAP45 MGST1 ROS1 CLIC3 MPV17L SPATS1 P2RX6 GLI1 CITED1 SULT1C2 ALKBH4 SRPX CRLF1 TNNC1 PIERCE1 TYRO3 CHADL PDE7B FGF13 CHRNA2 BMP7 TEKT3 TEKT1 ITGA10 ITGA11 CRHR2 CYTL1 IRGC PAMR1 MESP2 ZNF385B AQP3 ALKAL2 BOK ZNF837 EPDR1 TNFSF9 LHFPL7 CD320 AKAIN1 B4GALT2 LRRC73 MYO3B KRT5 FANK1 FBXO2 ITGBL1 CALML6 GPR143 SERPINB12 GOT1L1 KRT15 IRX1 BCAS1 HTRA1 ZNF469 SPINK8 LRFN5 ANKRD1 TLCD1 TGFB2 EMID1 LAMP3 NGF FRZB H1-8 SLC27A2 ARL4D FILIP1L PDLIM4 CLEC3A RRAD SNAP25 RAMP1 ZNF804A CCL25 GRIA3 NRSN1 F2 ZNF428 DCLK3 KRT14 MYOZ1 POMC HEPACAM RNASE9 FSCN2 RTN4RL2 FAM171A2 PEX11G SLC7A3 CHODL LRTM2 PCOLCE FA2H ESRRG CELA1 WNT11 CCDC33 MATN3 TIMP4 RHOD CETP CLMB HLA-DQB1 PLPPR3 OTUD7A

Column: 13238_2020_740_MOESM3_ESM.xlsx-Lung-Gene
Caption: Supplementary material 3 (XLSX 1701 kb)
Genes (625): LOXL2 HPN EYA2 CNTNAP2 EPS8L1 MRO COX4I2 ALKAL1 TMEM213 ITGA10 PDLIM4 SRPX MGST1 ASB9 VWC2 ELF3 TRPM5 COXFA4L2 CLDN2 ATP6V0A4 HBEGF KRT14 VEPH1 CD164L2 ALKBH4 DHRS2 ATP6V1B1 TUSC3 SDC4 TMEM255B PRSS55 HS3ST5 GFAP TST PCSK5 CDH16 ISM1 TMEM163 MAP6 FCN2 P3H4 KCNA10 MT-ND6 SORCS1 ZNF837 TERB2 TLDC2 SERPINB5 NPC2 GDF5 YBX2 FBP2 IGFBP6 PROM1 BBOX1 CIMIP2C SV2B TNNC1 VAX2 KCNK3 STMN4 TF AGTR1 ANO4 OTUD7A NPTX1 MISP CYP11A1 SCNN1G ERICH2 IRX3 NMS CDK2AP1 CLEC3A EFEMP1 IRX5 PDGFA SLC27A3 MSX2 LRRN2 STARD10 CACNA1H LRFN5 ITGBL1 MOGAT1 WNT7B FIBCD1 FAIM2 TMT1B PIP5K1B CALHM4 RAB25 RALYL PDGFRL NIM1K MMP17 ZNF556 FOXN1 CD320 C19orf33 B4GALT6 HNF1B CDH3 CRABP2 PACSIN1 UGT1A9 SLC30A3 EPCAM HCN4 PCOLCE CERS4 PRDX2 TMEM132D PERM1 PLIN5 LPCAT1 ACTC1 PGCKA1 STOX1 OGDHL CYTL1 THY1 EPO BHMT2 DIO1 SERPINB13 SFTPB PRRX2 PRR32 FREM3 TSPAN7 HOMER3 MAP1LC3A CCDC190 NAPSA COL8A1 TFF3 HR CD248 PEX11G IGFBP2 GAL3ST2 PTK6 PRKAG3 MYO3B STK32A SLCO1C1 UBE2L5 SLC10A4 GCAT STRA6 ISL1 GGT6 GJB4 MARK1 AS3MT IQCH CCDC81 KCNJ15 PLA2G4F PAGE1 NR2E3 HTR1E MESP1 FST COL3A1 SLC2A4 TACR2 PGPEP1L CRHR2 PPP1R14A LMX1B CST6 DUSP15 C1QL1 SHC4 FOXA2 PPP1R1A CKB WTIP FHL2 CRLF1 EVA1B ALKAL2 LRG1 MPPED1 FANK1 MYOZ1 FJX1 ARMC3 NME9 COL9A1 GSTM1 ZNF428 ACTG2 AMBN SLC4A5 TBXA2R PCP4 ANKRD1 ASIP CLMB FA2H TNC CFAP95 LILRA4 SLC34A2 GSTA4 ZNF883 EFNA2 C11orf97 NCCRP1 SLC22A31 SLC1A7 LRRC26 PPIC FOLR1 FBN3 LPO SLC13A2 INSC GOT1L1 PALD1 CAPSL RHOD AGMAT PARM1 CPXM1 CHADL ADAMTSL1 RAB38 CALML6 EMILIN3 FBXO2 VWA2 KLK4 GLOD5 MYBPC1 FAM162B FOXO6 KLRG2 GPHA2 CSF2 RTN4RL2 SULT2B1 CCNI2 IGFBP7 SPMIP11 EPHB3 NCS1 DACH2 RRAD TMEM178A PC MSI1 DSG3 AADAT C6orf118 NTF4 SACK1D GPR143 TLE6 OTX1 TIMP4 MYMK IGSF21 CCDC33 CHRNA2 SMPX LRRN1 S100B CYP26B1 CDH15 ACTRT3 KLK10 CLIC3 DRC5 TEKT1 C11orf52 CYP26A1 PLP1 FRZB IGIP GAREM1 OXT PDZK1IP1 OTOGL SNAP25 CXCL14 RPRML RBP1 ROS1 COLEC11 BAMBI BMP7 FAM3D DKK4 OLFML3 STOML3 CEP15 KCNJ16 OAZ3 SPESP1 MUC1 IRX6 F2 TGFBR3L LAMC3 CAMK2N2 DLK2 CITED1 PCSK1N GDF10 SMKR1 ZNF804A GOLT1A LRRC8E FEZ1 MFAP5 CACNG7 AGR2 LMO3 GPX8 TBX22 DEFB105A SPATS1 PTGDS MORN5 KRT15 TGM3 ISOC2 MSMB ADAMTS17 GNAT3 RBFOX3 ZNF750 TCF15 NWD2 ACOT6 ANO2 IL34 STX19 DAPL1 SEC14L4 BPIFB3 FGF18 SST BOK TSPAN8 CCL25 DDC EMID1 C20orf204 FGF13 GPR3 SLC27A2 SULT4A1 SMPDL3B IFI27L1 MATN3 GNAO1 TRPC3 PLPPR3 AGBL4 IL17B HGD PSKH2 EYA1 PIANP IGFALS TACR3 CAPN6 TEX29 CYP1A1 CRYAB SFRP4 GPR153 COL1A2 H1-8 GJC3 C5 GRIA3 OVGP1 CHODL C1QTNF5 PPP1R3C ZNF469 CER1 MESP2 ERICH5 MFSD2A CFAP20DC GAL3ST1 LRRC73 MAEL AQP3 C1QTNF6 GRIN2A LRFN2 FOXJ1 BSPRY CLC AGTR2 OSBPL6 DCLK3 TYRO3 NTN4 SLC6A12 SCNN1D TAC1 TAGLN C16orf89 SERPINB12 VLDLR EPHX1 ABCC6 CLNK NID2 DNAJC22 MYOM2 FOXA3 TMPRSS5 ZNF57 VASH1 PRSS8 LRRC4B NREP MT-ND5 ABCB9 TGFB2 INKA1 NELL2 ZG16 CFAP45 HSD11B2 WNT5B KCNIP1 RGS20 B4GALT2 RSPH14 MYL9 CETP PPP1R14C PPP1R27 LRTM2 CAVIN3 SULT1E1 CELA1 KRT5 MICAL2 AARD WNT16 TEKT3 ASZ1 ANGPT4 TMEM179 CDS1 SPATA3 CERKL PIPOX GSTA5 CNKSR2 CIMIP1 FSCN2 EPN3 RDH12 PAMR1 AGER C1orf141 CCK SIX2 INSYN1 SELENBP1 WNT11 TMPRSS12 RNASE9 PLAC9 PCSK9 CT83 SH3GL3 TNN ITGA11 KBTBD13 SMIM22 PPARGC1A WDR49 LRP3 LAMP3 NR0B2 HEPACAM FGFR2 RAMP1 PDE7B SLC7A13 WFDC2 SHISA2 DMRTB1 IRX1 KCNA2 LZTS1 ADRA1D CIB3 SLC16A11 N4BP3 TWIST1 GPC1 ARL4D RBP7 DTX4 APOD CLEC11A VIL1 KRT74 CACNG4 TMEM238 PIERCE1 TUBB3 PLEK2 DEGS2 SLC6A2 GAS2L2 P2RX6 PAX6 CYGB BCAS1 SPP2 NICOL1 NUDT8 ARC RFX2 POU2AF3 MPP7 MAPK11 ADAMTS9 HTRA1 LGI3 SULT1C2 TP63 MFAP2 CD1E TNFSF9 NT5M PAPPA2 IRGC SLC12A3 ZNF385B FETUB S100A14 EVC2 CCL21 FNDC5 ESRRG CFAP141 OCA2 NTS MYOT SFTA2 ESM1 GLI1 OSR2 FILIP1L GREB1 SPINK8 PLA2G1B PKP1 CA13 MEI1 PTGER1 TMEM61 PRKCQ BTBD16 FAM171A2 POSTN TPD52L1 CNN1 SLC7A3 MRC2 EPDR1 ROPN1L ZNF536 HES1 CCDC83 MEIS3 BGN DCDC2 COL1A1 FNDC1 EPHA5 KRT17 PEBP4 CRABP1 MASP1 B4GALNT4 BMP3 TFPI2 SYT5 PDZRN4 CERCAM TLCD1 POMC MMP15 NRSN1 RASL10B APELA PENK KRT4 LHFPL7 PROCA1 DLK1 WFDC1 AKAIN1 C1QTNF2 PPFIA2 SLC4A3 RFX4 KCNH2 LGI1 RFLNA SCNN1B FBLL1 ADAMTS7 HSPB3 SERTM1 SLAIN1 SFTPC

Column: 13238_2020_740_MOESM3_ESM.xlsx-Liver-Gene_Symbol
Caption: Supplementary material 3 (XLSX 1701 kb)
Genes (929): ERICH3 LILRA4 CHD5 FCRL5 GRAMD1B TBX1 KCNQ5 MYO18B AFF4 LTA WNT10A CAV1 LSAMP SPTLC3 TMEM266 TMEM178B TRAM2 CCN4 NRK SORD MYOC ANTXR2 PTPN4 ATCAY TNR PSD2 ALPK3 GDF7 BPTF IGFBP5 HAPLN3 GPR176 KCNK3 CIITA CLIP2 NMNAT2 RAB38 GDPD5 P2RX7 RNF44 TREML2 CEP15 CACNA2D2 ZNF536 PTAR1 LSS GLI3 RNF112 APLP1 TMEM63C DCLK1 MFGE8 CALB2 RGS7 SYT5 TAFA4 MMP28 ZNF469 NREP POLD1 MALT1 BNC2 LIPE BLK EBF1 UPK3B SLC7A4 OSBP2 HAS2 SGTB ESM1 TCF7 NFIB PRSS55 CD3E CRLF1 C1QL1 CKMT2 TSPAN5 FDCSP TTC39B GPR157 ENTPD7 EXOC6B DDI2 ME1 PDPN SCD5 SEMA7A TES TMEM35A MMP9 ENOX1 MS4A1 DPP6 KCNH3 PYGM AGBL2 CBFA2T3 PDE1C ST6GALNAC5 ZBTB6 KLF12 TRPC6 CPA3 SLC7A14 SLC26A7 GK5 MROH6 PPM1H TERB2 VWF PPM1J RCAN2 CLEC10A LY6H CHRNA3 CARD11 LARP6 DMRTB1 TDRD15 CEMIP CREB1 DKK2 PRKCA RGS13 IDI1 OSR1 SIPA1L3 FANK1 RIMBP2 LRRN4CL ARNT2 ZCCHC12 ZBTB20 RIMS3 HLA-DQB1 WNT5A PDPR DUSP2 CHL1 GRIN3B GRIK3 NNAT PELI2 KIAA0408 USH1G ANKS1B VPS13D CLDN19 GALNT6 ZSCAN20 NAV2 CNOT6L ACLY PAK5 MLC1 TLR7 CD79A MCF2L2 GNAO1 IGSF9B ASNS RNF169 FSTL5 ATL1 NHLRC2 MIB1 CLDN12 LIN9 PCLO L1CAM LRRTM4 ATP4A NAPB SCUBE3 PNLDC1 RAD54L2 PYHIN1 CNN1 DENND5B HMGCS1 FLVCR1 ABCC4 VWC2 ACSS2 DDAH1 ITGB8 RFLNB UCHL1 DNAAF9 CCL21 ANK2 ZBTB24 CXCR5 STMN2 TNS1 PADI2 CMYA5 RUBCNL TPPP PDLIM3 RTN4RL2 TECPR2 STX17 LEF1 SORCS2 DQX1 EGR3 LIMD1 CD19 MAPK8IP2 MME ADIPOQ ZNF704 RASAL3 ACACA RAD21L1 RLIM KIAA1586 EAF2 FAM228A BTLA BICRAL ITGA11 KCP SHC4 SCAI HPGDS EMP1 FAM131B OSBPL3 FNDC1 NRSN1 CCR7 RAPH1 LRRC7 CPM GRID1 SNAI3 SLC29A4 NPC1L1 TMEM154 NPY HAVCR2 GHSR UNC93A NXN GPIHBP1 ADRB2 SYN2 SLC6A9 EBF3 PPIL6 LRP6 SYNE3 LONRF2 ERC1 FADS1 SLC22A3 CCDC141 NYNRIN PTCHD1 KIAA1671 CCDC198 POLH TAPBP MED13L IL6 LDLR PTPRQ GATAD2B MTX3 SNCG SETBP1 NECAB2 PNPLA3 CREG2 CYP4B1 KCNQ2 SH3TC2 PCYT1B TLX2 CBLB GABRQ GABRE CD34 SLC15A2 XPR1 ZNF106 NCALD SHISAL1 RNGTT ANKRD33B PTPRD MCAM AFF2 BACH2 CYP7B1 DUSP26 ELOVL5 DMKN NCAM1 PRLR TRANK1 MLF1 ITGA1 ACTA2 RXRG NAP1L3 WNK3 ARSI AKAP19 CD200 ADCY1 CD40LG EFR3B CD3G PDE5A TACC1 MYADM CACUL1 MMP12 MSMO1 FRMPD3 ZNF556 DHCR24 TNKS UBN2 XCR1 ACVR1C HOXA5 FIGN VWDE ZNF804B SLC36A1 TTC28 DYRK3 GSTM1 PEG10 MAP1A AFF3 HBEGF DNM3 SETD1B ADGRB1 TMEM245 DENND11 FAM13C SLITRK5 TPPP3 SULT4A1 MMD2 ILDR2 MAPK4 IRF4 SYT9 KCNQ3 EXOC8 PTHLH LSP1 AP3M2 LPL C2CD4C MTMR9 PTPN14 GRID2 CARMIL2 CD3D MOXD1 PI15 SCUBE2 CYTH4 TTBK1 CHRNA9 PLAC9 DPF1 ATP2B3 MS4A2 ADAMTSL3 SOX6 DENND1B USP37 TRARG1 A1CF SPRY3 NFATC1 ABLIM1 LNPEP NCF1 CRHBP FAM81A SLIT2 CYP26B1 ARK2C ZFP92 LCOR TMEM132B MEDAG SEMA3A FAM117B HAUS5 VLDLR IGSF11 FBLN2 HCN2 NES NR0B1 ABCD2 PRPH LRRC15 CIDEC RTN4R PITPNC1 DPF3 CBX5 NFATC2 TRAF3IP3 ZP2 SOX10 LPAR1 SV2C VGF CNR2 LEP CNDP1 ADIG IRX3 HLA-DOB PTPRN MCTP2 NPTX1 NPR3 SUSD3 NDRG1 COL1A1 ITGBL1 NTM AIRE REEP2 RYR2 CHST8 ANKRD1 TMC8 GAB1 MAPK8IP1 LTB PTPRR CLMP RNF150 PRKAR2B NALCN TPSD1 SYT4 TRIL FTHL17 TNFRSF13C CLMB S100B ASB9 VPREB1 ECM2 ADCY10 KIAA1958 EYA1 TMEM74 SLC4A8 FOXO3 MAP3K15 FREM2 TMTC2 INO80D NEFL DOCK4 PAX5 VPS13A NBEAL1 PLPP4 RFX2 FASN PARD3B SPATC1L TULP4 ADCY2 SLC2A4 P2RX6 CD300LD PLXNA4 CA4 IRAG1 MT-ND6 SLC7A3 ABL2 ARL14EPL MMP19 SH3RF2 CFAP44 SSTR4 H2BC18 PRIMA1 OLFML2A ELOVL6 STOX1 SIX4 TCF23 BMERB1 KLK11 RAPGEFL1 KLHL24 NTRK1 TSHR TBX18 SCNN1B NGB SLC15A1 NR2C2 NSG1 PPP2R2C STAP1 FOXO1 SCN2B CORO2A DIP2B LGI2 ELFN2 DSG1 HCN3 SERTAD2 CCDC80 TEX14 CELF4 CDH22 SCG3 PDP2 KDM5A ELL3 FRMD5 SCD FLNA FAT2 BCL11A ADAMDEC1 MLNR ZNF609 ALOX5 SIAH3 XKRX SLC2A2 PDYN CR2 RNF152 IGFBPL1 BMP7 EVC CCL19 PRKAR2A MRTFB ACTG2 FMO2 NRXN1 IL21R MKX IGF1 ATXN1L FGD4 TET3 AKAIN1 PIP5K1B CACNG4 MOGAT2 SYNGAP1 CNTNAP2 FAM171B SCN7A PLCB4 INSM1 CCR6 PITPNM3 TMEM229B LRRC38 MAP3K2 ADAMTS16 AACS MILR1 NETO2 NIBAN3 DES CA12 PLAT KBTBD8 TIMP4 CACNA1A COL21A1 PLP1 H2AC25 KIF26B SORCS3 CACNA1H FILIP1L SPEG PLAG1 CD248 NPTX2 FAIM2 IL2RA PLA2G2D SNTG2 TGFB2 KCNV2 GABRB3 CADM3 ASXL2 GFAP EHD2 PALLD GARRE1 CPLX2 ATP2A3 PRSS33 DPYSL3 SOX4 SLC1A3 AGPS MISP MGAT3 SV2B ATP1A4 GLDC SRD5A2 ZFHX2 TEAD1 SLC16A6 SREBF2 FCER1A TRMT9B KMT2D TCP11L2 CBLC KIF1A MYB HOXA7 DNAH1 CPAP RORA KIAA0040 CPEB3 MTUS1 BANK1 PTPRZ1 CXCL13 TENM2 TH LTBP2 STAMBPL1 SYT14 FAM151A RAB3B MVD SCN4B POU2AF1 CREB3L2 SPOCK3 LRP1B NTRK2 PCP4L1 GDNF GJA9 TMEM132C SRPX2 MAST1 CBARP TNFRSF4 DGKA RALGPS2 COL5A3 LRFN5 SEMA3G FOXC2 SSPN DOK5 TCL1A GBP2 ISM1 SCN3B ELAVL3 BTBD3 CNTN2 RYR1 ACACB INSYN2A CLEC17A TMEM130 DIPK2B OTOG SPOCK2 SLAMF1 LYNX1 BMPR2 CD79B NFIA HAS3 GRIA2 OSR2 SLC6A17 ADAM23 MYADML2 DMBT1 TANC2 CCL17 CYP2C18 FCRL1 SLC30A3 GAP43 HOXC6 ZNF831 CLEC6A MYRFL TUBB3 ZFYVE26 ENAH KIF5C GRIP2 ZNF254 B4GALNT4 BSN LRRC26 SPHK1 TESPA1 SYBU DUSP4 CYP51A1 AVIL KL SLITRK6 TGM5 ACSL3 FBXL17 SORCS1 DYNC1I1 FAM163A SEMA4F TMED8 IRS2 KIAA0319 DAB1 GNAZ KIF5A FLT3 ADAM19 DKK1 USP49 USP31 RALYL OPHN1 ELK4 AR ZSCAN23 MAN1A2 SEPTIN6 PTGDS ZFPM2 ALS2CL DAO EXTL1 DRD2 TCF15 CPLX1 TNFRSF9 CDK14 FCMR RAB6B CD22 NEFM DSTYK UHMK1 EEF1A2 CTHRC1 SLC35D3 LAMA4 CLIC5 PDZD2 STRN SQLE LGALS12 GDAP1 ADAMTS17 PVRIG CEP85L BHLHE41 HOXA10 CMTM4 HMGCR LVRN ELAVL2 AJAP1 COL28A1 GPM6B PTGES JPH4 DPYSL5 ADAMTS15 STARD4 PDLIM4 KLHL30 SHANK2 STEAP3 CRYGD GDA SOX5 TENM4 LPP SNX29 JCAD MATN2 MEOX1 FMO1 FCRLA CD28 GFPT2 PLIN1 PEBP4 MPZ SH3GL3 SEPTIN1 FHOD3 LAMP3 TRAPPC6B DGKB FAM217B GLCCI1 CRYGC NCOR2 SNAP91 JPH1 ARHGDIG ONECUT2 OCA2 TMEM59L LHX6 GLP2R FAM107A IGSF3 FABP4 SYNGR1 STK32B SPSB4 HSD17B3 MAP6 TIAM2 PLEKHA8 VAT1L SULF1 MMP21 CDKL5 PKLR TIGD3 ABCC9 ADRB3 RAB3C SAG NIPA1 SGMS2 PGM5 MEGF11 THSD4 GPR27 CCDC69 CFAP45 SLC18A1 ACKR1 KAT6B NTS ANKRD7 SEMA5A STS PPP1R1B VRTN ARRDC4 CTF1 ANO5 PCSK1N PHC3 ADCYAP1R1 ADCY8 ACHE PRR16 ANKRD52 CHRNA2 KIF1B FER1L5 UGT8 MPP7 TBL1X CAPN5 TMEM151B NRIP1 FSD1L WNT9A TACR2 MOGAT1 C1orf216 CSRNP3 CCN5 PRRX1 NCOA7 CHIC1 GRM4 HSPB6 HYCC2 DIPK1C TFF3 GABRR3 ALDH1A2 TTC9B COL5A1 SLC38A8 ANGPTL7 SLFN13 NSG2 PPP1R12B KCNH2 LIG3 WNT10B TAGLN VILL PTBP3 MESP1 APOD CDK5R2

Column: 13238_2020_740_MOESM3_ESM.xlsx-Liver-Gene
Caption: Supplementary material 3 (XLSX 1701 kb)
Genes (912): TMEM178B CPAP CCDC80 GRIN3B WNK3 MEGF11 RTN4R KBTBD8 TH DIPK2B PLIN1 MGAT3 SPRY3 SPOCK2 TNFRSF13C TFF3 ONECUT2 PALLD CLDN12 MYB CRHBP CBARP BMERB1 MCF2L2 CD40LG SLC26A7 CACNG4 MROH6 SLC7A4 BICRAL CLIP2 MYADM PPP1R12B IRX3 KCP UNC93A GRIK3 PRKCA BPTF CCR6 GLI3 CNTNAP2 JPH1 KL TIGD3 CARMIL2 C2CD4C FAM163A PDPN TRANK1 RXRG ATP1A3 H2AC25 SNAP91 IGSF11 PTPRN ARRDC4 GBP2 SLITRK6 FBLN2 DMRTB1 RTN4RL2 GRAMD1B VRTN UBN2 FTHL17 TMEM266 CA12 SNCG ARK2C TERB2 S100B TMED8 APLP1 LRFN5 SH3GL3 ZNF106 VILL NSG1 MPZ CCR7 DKK2 CMTM4 RGS13 WNT5A MYO18B STARD4 KLHL30 NRIP1 ESM1 SORD CNDP1 CLTRN GDNF SPOCK3 EMP1 SEMA3A COL5A1 ZP2 ALDH1A2 ADCY10 LRRTM4 CHRNA2 ANKRD52 SLC1A3 SCUBE3 HAUS5 ELOVL5 CD248 BMP7 FAM228A PTPRQ REEP2 TES TAGLN CEP15 PDLIM4 SYNE3 PLAT CCN4 CACNA1H PDE1C MAP1A MFGE8 KIAA0408 SLC15A2 TNFRSF4 HOXA5 VLDLR MS4A2 FREM2 GDPD5 EYA1 GHSR SULT4A1 CR2 TNS1 CRYGC ADAM23 POLH RUBCNL KIAA0319 RCAN2 LPAR1 OSBP2 ATXN1L TECPR2 KIAA1958 PRSS33 LHX6 GLCCI1 SPSB4 HOXC6 TBX1 OLFML2A TGFB2 MAP6 SIPA1L3 CBLC FAIM2 GRIA2 TACR2 CD19 NR2C2 LEF1 ENAH SEMA3G ACLY BMPR2 DGKB LTBP2 ADCY2 ZCCHC12 MYRFL ANKRD33B IL6 AFF4 OTOG RFX2 INSYN2A SLC2A4 PCP4L1 ITGBL1 FADS1 LIMD1 SERTAD2 MVD MSMO1 PRRX1 MED13L HSD17B3 CFAP45 GPM6B STX17 SSPN LRRN4CL ECM2 CLIC5 SCN2B THSD4 CCDC198 DAO FOXO3 STMN2 SPATC1L SORCS1 PTPN14 ASXL2 AGBL2 KCNQ2 CCL21 TMC8 KIF1A SNTG2 ATP1A4 TMEM63C POLD1 SLC30A3 GABRQ TACC1 GRID1 TMEM229B ACTG2 SOX10 TMEM59L CACNA1A TUBB3 RAD21L1 COL1A1 INA DENND1B TRAM2 CCN5 ITGA1 FAM151A SNX29 TCP11L2 PADI2 SCAI SLC38A8 SGTB CACUL1 FRMD5 SLC6A9 PDLIM3 TESPA1 DUSP2 GLP2R EFR3B TMTC2 CKMT2 EVC ADCY8 NPR3 DPF3 GNAO1 CAV1 PRLR PDE5A RYR2 TMEM35A FDCSP CD34 JCAD SLC4A8 TMEM130 BACH2 KCNV2 ANK2 KDM5A MIB1 KIF5A SYN2 OPHN1 CLEC10A FNDC1 PSD2 TRIL FAM13C FCER1A PPP1R1B CHST8 ABCD2 MEDAG PRKAR2A DMKN USP49 TMEM132B MKX ALS2CL RNF152 CTF1 ERC1 ATCAY STRN CPEB3 SCUBE2 SOX5 ELL3 LTA CXCR5 ACSS2 CDK14 KIAA0040 DAB1 HYCC2 ZBTB6 SLC15A1 PRSS55 CPM EXTL1 DCLK1 RAB38 NXN TTC39B PYHIN1 FHOD3 MYOC VWC2 CEMIP ZSCAN23 SEMA4F TNFRSF9 ANO5 NCF1 SORCS3 RAB6B ZNF215 USP37 CBFA2T3 TET3 HAS3 SYNGR1 NECAB2 BANK1 CTHRC1 MAP3K15 UHMK1 SCN3B NPTX2 ATP2B3 NRSN1 ADIG DYNC1I1 GFPT2 ACACA SLC29A4 RNGTT LRP1B NCALD CPA3 TMEM154 LSS NIPA1 BLK CDKL5 RNF169 CD22 POU2AF1 ZNF831 MCAM ADCY1 KAT6B TAFA4 DUSP4 INSM1 CORO2A DIPK1C OSR1 CIDEC ABCC4 SLIT2 ADGRB1 GRIP2 PEBP4 SV2C TMEM132C CLDN19 CLMP ME1 SCN7A PNLDC1 ITGA11 CD3E DNAAF9 CHRNA3 TSHR LAMP3 LIPE DDI2 PEG10 WNT10B ZFYVE26 SYNGAP1 DPP6 ADIPOQ HCN3 LTB MISP RAB3C DQX1 DOCK4 PLPP4 RIMBP2 GPR157 HBEGF ALPK3 TTC28 SNAI3 TIMP4 ZNF536 SLC16A6 AFF3 SLC35D3 TTBK1 SYBU GABRB3 MMP28 DSTYK TCF7 TBX18 SREBF2 PHC3 GALNT6 BNC2 ZSCAN20 SYT5 GK5 KIF26B NFIA SIAH3 GNAZ PTGES CD3D CCL17 FAM131B SUSD3 AIRE TRMT9B TLR7 SGMS2 DKK1 LSP1 FBXL17 DRD2 PCLO RNF44 PTGDS PPM1H WNT9A GABRE DENND5B MOGAT1 MAPK4 SSTR4 TENM2 GDA SLC22A3 NCAM1 GPR176 SIX4 AGPS GPR27 STK32B TPSD1 NRXN1 CBLB HSPB6 CDK5R2 EHD2 FAM117B IGSF9B NFATC2 LRP6 OSR2 MMD2 DMBT1 MCTP2 KLK13 LILRA4 FIGN LONRF2 RLIM VWF AKAIN1 DUSP26 NCS1 TRPC6 NPY MS4A1 ANGPTL7 CYP7B1 KIF1B TRARG1 RORA TCL1A CD79B COL5A3 STS SHANK2 KCNH2 ALOX5 HAS2 MAPK8IP2 RYR1 NR0B1 LVRN MRTFB PPM1J ATP6V1G2 CPLX2 KIF5C PLEKHA8 SH3TC2 KLHL24 AKAP19 GPIHBP1 DIP2B TRAF3IP3 CADM3 PCSK1N GAP43 IGF1 KIAA1586 ZNF804B CALB2 FRMPD3 GDF7 CD300LD PTPN4 ZNF704 SLC6A17 BTLA PLA2G2D OCA2 NPC1L1 RALYL TTC9B ST6GALNAC5 PALM2AKAP2 FAM107A CHL1 LAMA4 DPYSL3 NTRK1 CNN1 PTPRD TRAPPC6B SPHK1 UGT8 MPP7 CD200 GATAD2B ERICH3 SLC18A1 CD28 TGM5 DOK5 ARSI RAB3B NAV2 ITGB8 TAPBP ADAMTS16 CSRNP3 CMYA5 EXOC8 PELI2 MOXD1 TBL1X ZNF609 SPEG SCD5 PDP2 HAVCR2 TCF15 B4GALNT4 FOXC2 AFF2 FAM217B CLEC6A VPS13A MMP19 FMO1 FER1L5 TIAM2 PPP2R2C SLC7A3 TULP4 FLT3 NIBAN3 ANKRD1 MTUS1 EBF1 HAPLN3 MT-ND6 RNF150 KMT2D FAT2 TPPP FSD1L AP3M2 PLXNA4 CCDC69 VGF SLITRK5 RAD54L2 USH1G PLP1 MMP9 RNF112 ACVR1C CNOT6L ANTXR2 USP31 ACACB NTRK2 EAF2 TPPP3 ZFPM2 NALCN ACKR1 MMP21 CBX5 RAPGEFL1 SLFN13 SOX6 PITPNC1 ATP4A FANK1 FSTL5 SV2B PARD3B LEP ADAMTS15 TLX2 CHIC1 NREP NBEAL1 PGM5 FAM171B HOXA7 DPYSL5 ZFHX2 PTPRZ1 LCOR ISM1 NCOR2 PDZD2 HMGCS1 MLC1 MAP3K2 ZNF556 HPGDS SHC4 LRRC15 ENOX1 PCYT1B ELK4 ABCC9 LIN9 MLF1 SLAMF1 SEMA5A H2BC18 LIG3 TNKS NPTX1 BHLHE41 XCR1 SCD MAN1A2 COL15A1 EBF3 TREML2 FCMR IGSF3 MMP12 PNPLA3 CCDC141 DENND11 SH3RF2 PYGM CD3G IGFBP5 HCN2 NHLRC2 GABRR3 TNR PKLR ACHE LRRC38 CXCL13 DSG1 NEFL CYP51A1 TANC2 JPH4 C1QL1 IRAG1 KIAA1671 LARP6 PLCB4 LPP ELAVL3 NMNAT2 STAP1 MAPK8IP1 LYNX1 MAST1 ABL2 CEP85L ZFP92 FABP4 ARHGDIG GFAP FMO2 OSBPL3 CHD5 PPIL6 HMGCR DNM3 CRLF1 CDH22 SETD1B FOXO1 TEX14 EEF1A2 STEAP3 FCRL5 P2RX7 PI15 FASN SCNN1B CRYGD MYADML2 PTBP3 FGD4 MTX3 ANKS1B KCNQ3 FCRL1 AJAP1 PRIMA1 KCNQ5 LGALS12 STAMBPL1 MEOX1 UCHL1 SORCS2 ZBTB20 MALT1 CNR2 RALGPS2 CNTN2 CCL19 MTMR9 MME P2RX6 SRD5A2 PDYN ZNF469 DGKA SYT9 TSPAN5 LY6H TMEM74 NCOA7 ADAM19 GRM4 PITPNM3 CLEC17A LDLR FAM81A NYNRIN FILIP1L ADAMTS17 ENTPD7 GDAP1 ELFN2 ADCYAP1R1 KCNH3 VPS13D WNT10A RASAL3 INO80D EGR3 SLC2A2 TCF23 HLA-DOB NAPB DES PTHLH SEMA7A DHCR24 NFATC1 BCL11A PRKAR2B DYRK3 TENM4 C1orf216 APOD KCNK3 PRR16 ZBTB24 IL21R MOGAT2 SOX4 FCRLA CLMB CPLX1 VAT1L ANKRD7 SAG PAK5 COL28A1 IRS2 SCN4B PTPRR SHISAL1 ASB9 NSG2 DDAH1 SQLE NES NFIB AACS ATP2A3 PLAG1 MESP1 CREG2 PVRIG CIITA COL21A1 LSAMP RGS7 CREB1 RAPH1 LNPEP CAPN5 GLDC CELF4 ARNT2 ILDR2 IGFBPL1 PATJ FLVCR1 MLNR ATL1 TEAD1 PTAR1 AVIL SETBP1 CYP4B1 GARRE1 FOXD1 GRID2 PIP5K1B LGI2 IRF4 PAX5 KLK11 PTCHD1 ELAVL2 PLAC9 ZNF275 NTM DPF1 TMEM245 CARD11 RFLNB CREB3L2 TMEM151B SULF1 SYT14 CHRNA9 SCG3 KMT2A SYT4 SRPX2 LRRC26 IL2RA XKRX GAB1 CYTH4 GSTM1 ABLIM1 HOXA10 STOX1 NRK L1CAM MATN2 CFAP44 LPL SLC36A1 NNAT EXOC6B KLF12 ADAMDEC1 CACNA2D2 NGB NETO2 ADRB2 MILR1 BSN CYP26B1 ACSL3 XPR1 SLC7A14 NTS TDRD15 NEFM

Column: 13238_2020_740_MOESM2_ESM.xlsx-Aorta-Gene_Symbol
Caption: Supplementary material 2 (XLSX 1913 kb)
Genes (572): TRIM67 DHRS2 CHD7 IGSF22 TM4SF18 EN2 PLD6 KRT39 STC2 BTNL9 REG1A FRMD1 ATP8B4 GPR22 TIGD4 RPH3AL VEGFA SORCS2 TPPP SSUH2 SCN1A SCIN OPRD1 TMEM190 AKR1C8 NGEF CHGB ALPL ALDH1A2 PLLP CCDC68 DRD1 MS4A8 RGS7BP PCSK2 NHERF2 ELOVL2 PLAG1 RAB39B MRC1 KANK4 PLEKHN1 ELAVL2 CRYBB3 SCTR MRAP RAPH1 COL12A1 PDE6G SEMA3E CHL1 RRAD IGSF11 CTSV TBX2 CCL19 HOXD1 FHAD1 MCEMP1 HAVCR1 ADAM23 LRATD2 MYBPC3 PACRG AP3B2 CXCL10 CYP26B1 KRT20 DAB1 RIMS1 ENPEP AGT MGAT5B TNFRSF10B FAM222A KLHL35 PNLIPRP2 RAG2 CTNNA2 MMP13 PLCH2 FKBP5 ACAN POLN GUCY1A2 TH ZDHHC22 OCLN KLHL38 LRRC32 C11orf65 RBP5 PEAR1 CPA1 FSTL4 ANKRD37 PANX3 MARCO GDF15 PKHD1L1 NUAK1 ZNF536 GCGR BAIAP2L2 THBS4 CP GMPR GIPC2 FAM162B PLSCR1 CXCL14 TPK1 RTP4 GCA GABRG1 HAS1 SEMA5B HAP1 PLA2G2F FZD5 GABRE DLGAP3 FYB2 RAP1GAP ODAD3 PCSK1N DGKB RGL3 SYBU KRT12 KLF5 PNLIP SLC30A3 TAGLN3 SLC25A18 CAPN6 SLCO1C1 HERC5 DPYS GFRA3 CXCR6 CEL GRIN2A ESPN CNIH2 SLC6A6 PLPPR3 IQSEC3 INS LIPG CD177 WNK2 DHRS7C COMP DLL3 CATSPERG CELA1 JAG2 CTSC SGPP2 THPO NEBL SERTM2 SYT12 FDCSP CFAP46 C1QL3 SPTBN5 LSMEM2 C3 CALHM5 HAL RTBDN IL1R2 RETREG1 CCDC141 CPA2 ARHGAP26 SERPINA3 COX4I2 ELAVL3 PCLO VIP EFNA3 PTPRN L1CAM SLC7A14 CNTN4 ETV7 MPO RBM20 ENPP3 IL33R SCN7A MEIOSIN CCDC17 DPP6 MSR1 GPIHBP1 SYT14 TAC1 VCAM1 MAL SYTL5 TNFAIP6 MFSD2B GPR135 MPZ FRAT2 SLC7A8 CD80 NDST4 IL6 CRTAC1 HCRTR2 AMH HLA-DRB1 ESRRB FOXD3 TMEM179 NSG1 GNAO1 SYT8 HS6ST3 PDE1C TTN ASB5 DMKN PIK3R6 CCL21 SLC35D3 GRK7 BBC3 IGFBP3 KCNS1 CIMIP6 MMRN1 SPOCK1 ODAPH HCN4 SPATA22 CLPS B4GALT6 PRG4 MGARP SIGLEC15 MYRIP SERPINA1 CLDN19 UPK3A ANXA10 SULT1C4 GTSF1 ZG16 MROH5 PGF TENM4 SST RSKR ASAH2 NPW CRYGN ACER2 DCC PMP2 NFASC MEF2B CEMIP SEZ6 SHOX2 DNAH17 RET STYXL1 EPDR1 SCX COXFA4L2 SLCO4C1 CLC BARX2 FAS APLP1 MLIP LRIT3 PRTN3 SDR16C5 GPR68 NEFL CHGA TLX2 LPIN3 SLITRK2 PHKG1 SVOPL PAPPA SOCS3 MUSK PROX1 FGF11 CASP5 CD300LG HOOK1 SMIM5 CADM4 GNG4 CHRNA5 FAM81A ZMAT4 TEX50 P3H2 VSIG2 MYOG DLX6 NTS GALNT15 CD33 CABP7 PGCKA1 MRPL54 CSH2 MYB SLC35F1 SMAD7 CHIT1 DCT SIGLEC1 TULP1 SH2D4B CAVIN4 SLC17A2 WDR86 ANO4 SCN9A OPRK1 SPINK1 FEV AKAP19 GFAP FLT4 LILRB5 NTRK1 FGF7 PTP4A3 TIMD4 CPM TNS4 KCNAB1 NUP62CL TXNIP HES2 OR51E2 GRIK1 VWCE ACHE UNC80 SLC5A11 SERPINE2 FZD9 COL26A1 RAG1 MYOM3 SPMIP8 PENK NUDT14 SEMA3G CDKN1A KIAA2012 CCDC148 HTR3A PLCXD3 TEKT5 NECAB1 ZMAT3 CSMD2 ELOVL7 MT3 EPGN CUBN GLP1R APOA5 GJD3 RELN MORN1 SRD5A2 PLA2G2A TNNI1 EEF1AKMT4-ECE2 CHRNA3 KCNQ5 SLITRK1 FMN1 GPAT2 COL8A1 IRF6 SOX2 LYVE1 IL36R TTC22 CSPG5 KCNB2 RPRM CCDC62 DQX1 USH1C PPY FAM174B EDNRB E2F7 PNLIPRP1 MADCAM1 LAD1 CLDN10 SLC10A6 DRC1 ELAPOR2 C20orf204 LIX1 PLAAT2 COL9A1 ADAMDEC1 CHRNB2 ADGRG3 AQP7 NEFM SLC30A1 RARRES1 ITLN1 ADAM18 ADM SFRP4 GABRB1 SYT1 STK32A ZCWPW1 MMP1 GJB2 SLC5A7 APOA1 MEGF10 AGBL3 GRIA1 ERMAP CPB1 EGFL6 MMP9 TRIM29 TRNP1 MMP17 ADCY4 MS4A6A CATSPERB COL8A2 CD163 GCK CXCL2 SYT4 SLC29A4 HMGCS2 TMC6 NRN1 CLCNKA CEBPD HLA-DPB1 SLC16A8 TMEM200A DYNC1I1 PPDPFL LPCAT2 TMEM202 RPS6KL1 UNC5B FMNL3 ARHGEF26 HOXD9 SRMS C5 TSTD1 KCNA5 NKX6-1 CTRL KIF17 ADM5 NECAB2 PHLDA3 CACNA2D2 PAPPA2 TIGIT HLA-DQA1 HSPA6 GADD45G GRIN2C GRIK2 CEP295NL TBC1D30 GUCY2C CDH19 ADGRF4 CAPN11 SHCBP1 CLEC6A TP63 SYT13 FAR2 IL13RA2 POF1B ACE2 CCDC200 KLKB1 RAPGEF4 RGS4 RND1 TGFA MSX2 ZNF878 RBP7 RAB44 HAVCR2 KCNQ2 CA10 H2AC7 TYMS CIMAP1A SOCS2 LCN15 SCG3 PPP1R3A GSTCD CELF3 CXCL9 HS3ST3A1 F2RL2 SLC25A48 H2BC21 COL28A1 ST18 BTNL8 GPR17 RGS16 UPK1A C6 DYNLT2 KCNJ3 COL6A5 PLA2G1B F2RL3 TNMD LTK CYP1B1 CPLX1 GPR63 ADGRE1 RBM46 CTSG CLDN3 GLB1L3 SLC28A1 ENTPD3 CXCL11 ATCAY PPP1R14C ZNF233 CA5B APOBEC3H TUBA8 CACNB4 GP2 CALB1 TC2N TRIM66 CACNA1E RIPPLY1 NKD2 PHYHD1

Column: 13238_2020_740_MOESM2_ESM.xlsx-Aorta-Gene
Caption: Supplementary material 2 (XLSX 1913 kb)
Genes (564): COL13A1 PNLIPRP1 NEFM SLC29A4 ADGRG3 INS TULP1 SCN7A PNLIPRP2 STC2 NSG1 IGFBP3 LPIN3 SLC5A11 ECE2 ADAM18 LCN15 KLF5 ARHGEF26 PLLP MYO5B CEP295NL C11orf65 CELA1 DCT ACAN FLT4 GPR135 FAR2 LRRC32 FMNL3 RAG2 SPMIP8 NDST4 SPOCK1 PPP1R14C KCNA5 LPCAT2 VCAM1 CHRNA5 SYT8 KRT20 RIPPLY1 RPH3AL FMN1 HS6ST3 FAM81A SYT14 LRIT3 ZG16 DLX6 ANKRD37 CXCL2 PLCH2 FZD5 CFAP46 DRD1 CYP1B1 AMH COL12A1 LIX1 PLAG1 ZDHHC22 KLKB1 HTR3A HOOK1 NHERF2 RTBDN CPLX1 MYB CIMIP6 SLC35D3 SRMS GPR17 ENPP3 THPO PACRG MRPL54 MGARP IL33R RTP4 IGSF22 SCN9A ARHGAP26 KCNJ3 SLC6A6 TAGLN3 TBC1D30 PDE4C SPINK1 GCA CXCL14 RAP1GAP SYT1 KCNQ2 CHGA GIPC2 TRIM67 SCX EDNRB ADM5 SH2D4B CCL19 CASP5 CUBN MYBPC3 FOXD3 ASAH2 TEKT5 COL6A5 IL1R2 TYMS TBX2 PLA2G2F MEIOSIN ADGRE1 MMP17 DYNC1I1 RIMS1 SFRP4 NUP62CL SOCS2 TM4SF18 PLA2G1B PMP2 NFASC ENTPD3 ADGRF4 HCN4 ALPL CLC OR51E2 PENK FKBP5 VWCE SCG3 RPRM ZNF536 C4orf36 WDR86 NTS TMEM200A H4C5 DMKN CCDC148 EN2 RGL3 IGSF11 ANO4 HLA-DPB1 POF1B AP3B2 STK32A SCN1A TTN ELAVL3 SLITRK1 MMP1 TENM4 GLB1L3 RBP5 BBC3 PIK3R6 RETREG1 CCDC141 KANK4 MADCAM1 CHIT1 KLHL38 ATCAY AKAP19 HAP1 OPRD1 ATP1A3 NEBL TRIM29 MPZ MS4A6A SLC17A2 CATSPERB CSH2 IRF6 SLITRK2 DPP6 CTNNA2 SLCO4C1 FAS GPIHBP1 ALDH1A2 TGFA TC2N SERPINA3 F2RL3 PCSK2 ST18 PCSK1N MMRN1 TPK1 CXCR6 TMEM190 CPA1 RELN NRN1 TMC6 RAG1 PHLDA3 FAM174B GABRG1 CD163 ASB5 GMPR KCNAB1 HES2 PPP1R3A CPM SLC10A6 NECAB2 GUCY2C TRIM66 MSR1 MSX2 TH APLP1 MFSD2B TNNI1 CA5B APOA5 CCDC68 SERPINE2 PLEKHN1 SLC16A8 MAL KIAA2012 SERTM2 ADM HMGB3 SYTL5 GRIA1 VIP CEBPD NKX6-1 SEMA5B MROH5 PLSCR1 CDKN1A GJD3 GALNT15 RPS6KL1 EGFL6 ITLN1 CXCL10 C6 ELOVL2 ESRRB CRTAC1 FRAT2 DAB1 GSTCD FEV SYT4 DGKB IL6 COX4I2 IL13RA2 CD300LG ZCWPW1 LSMEM2 CDH19 CHRNA3 CNTN4 FOXD1 ERMAP CCDC17 MMP13 SLC7A8 RAPH1 CXCL11 MRAP CACNB4 C20orf204 SPATA22 CIMAP1A VEGFA GABRB1 LAD1 BTNL9 EPDR1 SCTR CA10 SLC28A1 PDE6G PPY DHRS7C TIGIT KCNB2 HOXD1 KLHL35 C5 KRT12 SGPP2 MS4A8 ESPN FGF7 DRC1 CLDN3 AGT C3orf52 TAC1 HAL SMAD7 OPRK1 USH1C TLX2 MLIP ATP8B4 PAPPA TIMD4 B4GALT6 SEMA3G APOA1 P3H2 UPK1A CTSC RAB44 CPB1 C3 RRAD DQX1 NKD2 ACER2 NUAK1 COMP GFAP GRIK2 DHRS2 PHYHD1 E2F7 ELAVL2 GUCY1A2 NUDT14 ELOVL7 HS3ST3A1 TNFRSF10B CP KIF17 NPW SST LYVE1 SMIM5 GNG4 CLDN19 PHKG1 HCRTR2 FAM222A GFRA3 GDF15 SPTBN5 COL26A1 ELAPOR2 CNIH2 KCNQ5 SOCS3 TPPP ANXA10 MPO CCDC200 CLCNKA FZD9 GNAO1 PRG4 CEL SLC25A18 MUSK MCEMP1 THBS4 DPYS CAPN6 SLC7A14 EFNA3 GPR68 SULT1C4 COL9A3 TNS4 LTK CLEC6A HAS1 SLC5A7 CSPG5 PRTN3 CTSG CHD7 PDE1C TNMD ODAPH SLC30A1 RGS7BP CEMIP CABP7 CHL1 GLP1R SYT13 SYT12 NGEF APOBEC3H SIGLEC15 CRYBB3 TMEM179 TTC22 SEZ6 ADAMDEC1 ZNF233 HERC5 TP63 SSUH2 NEFL SOX2 CATSPERG CYP26B1 SLCO1C1 CSMD2 CLPS CLDN10 CRYGN IQSEC3 TIGD4 L1CAM RND1 RARRES1 PGCKA1 RAB39B GP2 ADAM23 MORN1 COXFA4L2 ZNF878 STYXL1 CTRL PLA2G2A CHRNB2 CADM4 PLD6 ACHE CAPN11 PKHD1L1 ACE2 OCLN PNLIP MYRIP SLC30A3 PCLO CELF3 PEAR1 PLCXD3 ADCY4 DNAH17 GCGR MMP9 PALM2AKAP2 MARCO FYB2 RBM20 SERPINA1 SEMA3E SCIN EPGN TEX50 AGBL3 MYOG POLN RAPGEF4 COL28A1 MEGF10 CUZD1 MGAT5B DCC GABRE PLPPR3 RGS4 BARX2 CAVIN4 FDCSP TXNIP TRNP1 CACNA2D2 CD24 HMGCS2 JAG2 GTSF1 TSTD1 FRMD1 BTNL8 RBP7 HAVCR2 GPR22 MRC1 CALB1 GRIK1 SLC35F1 ODAD3 CHGB FSTL4 RGS16 TUBA8 RBM46 PTP4A3 DYNLT2 CCL21 GRIN2C ZMAT3 GRK7 CALHM5 GPR63 PTPRN COL8A2 COL8A1 KCNS1 KRT39 CXCL9 IL36R FGF11 UNC5B UPK3A CD33 NECAB1 UNC80 PPDPFL MEF2B RET SVOPL FAM162B LRATD2 PGF SORCS2 SYBU COL9A1 TMEM202 SRD5A2 GCK CPA2 FHAD1 WNK2 PROX1 CD80 GRIN2A TNFAIP6 SHOX2 CACNA1E DLGAP3 SIGLEC1 REG1A C1QL3 ZMAT4 PLAAT2 NTRK1 GJB2 VSIG2 BAIAP2L2 CCDC62 ETV7 HOXD9 MYOM3 SDR16C5 PAPPA2 F2RL2
